Paper: PMC13751416
Source: Rummagene, which extracts columns of genes from supplementary tables. Genes are given as human symbols even where the study used another organism, and not in the table's order.

Column: Supplementary_file_1.pdf-0-Unnamed_0
Genes (6): ATP5PF, F7, F3, F5, F2, F8

Column: Supplementary_file_1.pdf-0-Unnamed_9
Genes (8): F5, F10, F7, F9, ATP5PF, F8, F2, F3
